Source: Rummagene, which extracts columns of genes from supplementary tables. Genes are given as human symbols even where the study used another organism, and not in the table's order.

Genes (31): ASAH1 CFHR2 PTPRZ1 ALDH2 OGN ADH1B LRP11 FGL1 F13B SLURP1 PTPRB TXNDC15 ITIH3 BMPER NUDT5 PRDX6 CFB FN1 SERPINF2 ITIH4 SCAMP3 APOBR CACYBP SUSD5 APOE EFEMP1 ALDH5A1 PRSS53 NCR3LG1 CD164L2 TSPAN8
Column: 42003_2024_6984_MOESM2_ESM.pdf-8-Unnamed_1

Genes (395): STX4 GGT1 CTSS TNFSF14 MRC1 MATN2 PAMR1 RNASE4 FURIN SIGLEC1 NBN PALM2AKAP2 FCAMR LTA ADM CD72 MZB1 SEMA7A PILRB PLXNB2 RNASE1 CXCL14 CFH DBI PPP3R1 TNFRSF13C CEMIP2 IL1RAP GDF15 CD300C FGF5 SIGLEC10 ATOX1 HAVCR1 IGFBP1 HNRNPUL1 STC2 P4HB CA14 CTHRC1 LSP1 LPL SCG3 SIGLEC8 IDO1 XG CLMP DSG4 SELPLG TNFRSF6B PRAP1 TNFRSF10A DNAJB14 DSCAM GGH HSPG2 GDNF TNFRSF4 RELT LEPR SERPINF1 SCARA5 TXNRD1 AAMDC CALB2 DNMBP CSF1 CYB5R2 SULT2A1 FBP1 TP53I3 CCL20 DSG2 FCRL1 ZHX2 CD300A DAPK2 LRTM2 EPS8L2 RARRES2 CTSZ ACE2 GDF2 IGFBP7 CD5 SNAP25 TIMP1 LAIR1 EFNA4 ITGA5 GGA1 KRT8 MMP12 FSTL3 CR1 PILRA CNDP1 GPD1 CD4 ACVRL1 LILRA5 CD79B KLK8 CDH2 CLEC7A YAP1 IL13RA1 RTBDN HGF GAS2 ENAH PLIN3 TNFSF10 ACAN GHRL SMOC2 CD300E OSM OXT SEMA3F IL5 TCL1A VWA1 CTSD PTPRN2 MOG SHBG BPIFB2 NFASC MSR1 IFI30 GZMA CD6 APBB1IP UBE2L6 PLA2G2A THBS4 HSPB6 KLB TNFRSF9 C1orf56 SEMA4D VWF WASHC3 HNMT RTN4R JAM2 DKK4 SELE LGALS9 S100A12 MFAP5 EPHA1 TNFRSF10B COLEC12 NPC2 SNCG CRIP2 DLL1 CD163 BCAN GBP4 EFCAB14 CD38 CRLF1 LECT2 RNASE6 CRELD1 CXCL10 THY1 GOLM2 CPA2 PGD ITGB2 FMNL1 EZR F2R LBR TMSB10 CLEC4C DDAH1 TNFSF11 CD22 UMOD CST3 COL15A1 ADAMTSL2 ICAM1 HSPA1A FABP4 ENPP6 MMP8 PLAT WWP2 CDHR2 RUVBL1 NT5C1A ADGRE5 FOLR2 KRT18 DAG1 LMNB1 GUSB ANGPTL4 CFD LY96 ADGRG1 CKB RETN TGFB1 PAXX DLK1 LGMN GIMAP8 PDZK1 CCN5 SCARB2 NCAN GSR GM2A ITGAM ACRBP GHR PON1 FCER2 RBP5 OGFR CLSTN3 TNFRSF14 PALM IGSF3 BSG EGLN1 CSTB F9 TALDO1 LBP MAPK9 AHNAK PXN CFHR5 CHGB ISM1 RBP7 ELOA FNDC1 CRHBP PLSCR3 APLP1 BID PGF ADA2 MME CD274 PLB1 NOS3 LEP FAS DPT STC1 IGFBP4 VNN1 CD59 MMP9 HHEX AMOT IL1RN WFIKKN2 HAVCR2 BST2 CAPG TGFBR2 FABP1 IL10RB FTCD S100A11 PRSS8 FABP3 TREML2 SHISA5 CPM OPTC CDA TYMP COL18A1 PSPN UBXN1 PARP1 SEZ6L VEGFB TNFRSF1A LAG3 KLRB1 NCAM2 SIAE GFRA1 LAMA4 ANGPTL2 B4GALT1 CALCA IL2RA DPY30 TNFRSF13B TIGIT ST6GAL1 AGRN FGA FABP5 PON3 TNFRSF11A ALDH1A1 B4GAT1 TGFA HSD11B1 CCL7 CXCL16 SH2D1A SIT1 CTSO ADGRG2 ENPP2 LILRB4 SERPINA12 MAD1L1 BMPER PRUNE2 KITLG CD7 KLRK1 PAG1 ADAMTS15 CNTN3 FCAR POLR2F BACC1 IL16 SLAMF7 BTN2A1 SPINK6 IGSF9 CD160 GSTA1 NADK CXCL13 ADAMTS8 CSF1R IL18 C1QTNF1 LTBR SLITRK1 PI3 BAG4 UPK3A ROBO1 VSIG4 NOMO1 RNASET2 CD83 IL18R1 SSC4D ITGBL1 ALDH3A1 S100P CXCL11 CST7 ADGRE2 SLIT2 PRCP PLIN1 BAIAP2 PODXL2 COL6A3 NCAM1 IGFBP2 SKAP1 HEPH SCAMP3 ATRAID TNFRSF12A PHOSPHO1 KLRD1 ICAM3 PLAUR CD74 CHCHD10 SWAP70 GPR15LG ASGR1 CILP IL15RA PTS B2M CD48 CD8A ADA
Column: 42003_2024_6984_MOESM5_ESM.xlsx-Supplementary_Data_2-Unnamed_0

Genes (109): BPIFB2 LAIR1 CSF2 HNMT IGFBP7 CHGB B4GAT1 TNFRSF11A CRELD1 TNFRSF14 LPL FCER2 PTGR1 SMOC2 CSTB ADH4 CST3 DSG2 MZB1 SCARA5 CSF1 NCAM2 CD300E IGSF3 CD59 LSP1 HAVCR1 SSC5D NFASC AHNAK AGRN RTN4R IL16 FAS EPHA1 ROBO1 ASGR1 TNFSF14 IGSF9 C1orf56 IL10RB IL1RN ERBB2 SCARB2 CD300A SHBG CALCA ITGB2 NCAN CD48 CPM F7 RBP5 SIGLEC8 SNCG PAMR1 VEGFB ADIPOQ PLXNB2 COLEC12 PRAP1 CFH TNFRSF10A PON3 CD5 CTSS MSR1 CD22 CD4 FURIN RBP7 SERPINF1 PILRA BCAN GM2A UMOD SEMA3F MFGE8 PGF RARRES2 MLN CES1 CCN5 DPT PALM2AKAP2 CDA ACVRL1 IGFBP2 CTSD TNFRSF13B IL18R1 FGFR4 MRC1 OXT VWA1 RNASE1 CNTN3 LBP CILP CLSTN3 CNDP1 TNFRSF6B SELP ACY1 LGALS9 CDH15 RNASE6 IFI30 PRSS8
Column: 42003_2024_6984_MOESM7_ESM.xlsx-Supplementary_Data_4-Assay

Paper: PMC11480319
